Paper: PMC8397776
Gene lists read by software from the paper's tables and supplementary files (Rummagene). Names were converted to human gene symbols, whatever the organism studied; row order is not kept.

Column: 41396_2021_951_MOESM4_ESM.xlsx-MrdA_lib-Well_ID
Caption: (Supplementary Table 1), which consists of all non-essential single gene deletions in E. coli K-1**2**  Supplementary table 2
Genes (22): ACKR2, F5, C9, UBA7, C3, ARHGEF15, F2, CENPX, MAB21L3, F3, DIO3, C5, F7, C6, ATP5PF, C4A, F8, C7, C2, F10, F9, DIO2
